Source: Rummagene, which extracts columns of genes from supplementary tables. Genes are given as human symbols even where the study used another organism, and not in the table's order.

Genes (11): RBM12, RBFOX2, ING2, CRAT, CAMK2D, ACTL6B, YY1, BZW1, DHX36, SUMO4, CD80
Column: v1.xml-Table_2-gene_ID

Paper: PMC3761944
